Source: Rummagene, which extracts columns of genes from supplementary tables. Genes are given as human symbols even where the study used another organism, and not in the table's order.

Genes (1815): IL2RB NOX4 TWIST1 APLN AQP7 CD74 TMEM89 TRAF3IP3 CST6 RUNX2 LAMA4 COL22A1 MMP2 AIM2 ORAI2 FCMR CFI SLC6A14 GFPT2 IL21 JCAD CRISPLD2 CRYBB3 ADGRF5 CLEC4D CLEC6A CORO1A ANK1 TNFRSF9 SERPINB7 SLC46A2 ITPRIPL1 CYP4F12 A4GALT PRDM1 HMGCS2 PIM2 EHD2 GZMB HLA-DOB GRHL3 SERPINB2 COL12A1 PHOSPHO1 SYT12 MCHR1 CEACAM16 TLR2 SHC3 OLIG2 MMP9 KLK8 GMFG CD37 MMP7 ZNF385D BEST2 ABCA12 SEMG2 TMPRSS7 CD22 FADS1 SLC26A3 GPR15 BEAN1 LIMD2 CCL17 TTC9 MROH2A MARCO CHAC1 JSRP1 IL12B CD1A FAM20A MT1G CD53 FAM124A CYSLTR1 GPR183 LPCAT1 TDO2 DEFB4A IL5 KBTBD12 CDH7 INSL5 CYP27B1 FCRL5 C4orf50 SIGLEC5 CYP7B1 ITIH5 GBP7 CSF3 CELA3A EGR1 CD8A CPA6 P2RY13 CD2 PAPPA PDGFB RBPMS COL6A1 SERPINA5 FHL5 ITGA8 KRTAP5-2 ANKRD65 CHRNB4 SLC5A12 TESC IL23A CHST11 POPDC3 UCN2 FER1L6 IL1RN PRSS2 RAB33A RPL10L ENTREP2 SYT16 IL17F BGN POU2F2 HLA-DOA CAMP GLYATL2 GLRB DUOXA2 GSDMC SERPINA3 PTGES KRT6A LZTS1 PLA1A MRAS INHBA RELT GNB4 NIPAL4 DOC2A MS4A12 SLAMF6 TINCR FCRL3 RBM24 ARSI LRP8 S100A7 HECW1 AKAP19 RUNDC3B KLK6 RND1 CXCR5 REM1 RAB38 FZD2 FAM171A2 IFITM3 ST8SIA4 PLEKHG6 TP73 CYP3A7 FGFR2 MRC2 AMACR PCDH7 IQCM IDO1 CCDC196 FCGR3B NWD1 MADCAM1 SIGLEC10 SHISA8 RASSF10 ANTXR1 STX11 SAA2 TMEM63C PKLR HVCN1 HLA-DRA FCRL2 DRGX SERPINE1 HSPA6 P4HA3 IL31RA MEP1A LRRTM2 CD72 THBS2 TBX21 KRT73 MSC CARD11 KCNA2 IP6K3 UGT1A8 MCC PLA2G4E MASP1 S100B ADORA2A IQCN SERPINB3 ADGRE2 THRB CDH11 SULT2A1 ACSF2 ZNF366 ENKUR FAM20C EDN3 TCF4 S100A9 ARL4C MCAM RNASE2 ARR3 XIRP1 AVPR1A MILR1 MUSK CD1C SERPINI1 DOK6 HBD KRT80 PDE6G TMEM200C CD163 FLT1 PPP4R4 TMCC2 DCN NRCAM REG3A ITGB3 ANPEP PAEP TWIST2 PCDHAC2 PLEK HSD17B2 MT3 IL36RN LAIR1 MCEMP1 NIBAN3 FBN1 SPRR1A CCR4 FLT3 LRRK2 P2RX5 PPP1R18 SUSD3 GPR68 ADAMTS5 TPRG1 SAMD14 TPSB2 CFB UGT1A3 DKK2 MSN PRKCB KISS1R CTLA4 TPTE2 RHOH COL7A1 SNAP91 ITLN1 ADH1C THEMIS2 TNFAIP6 ELOVL2 SLC26A4 FCGR1A TGFBI TECTB SIGLEC9 CR1L VMO1 NUGGC DLC1 PIK3CD TSPAN7 TYROBP IGDCC4 DNAI4 ENOX1 PARVG ANOS1 IGSF21 TMEM71 PRLR PANX2 C4BPB FILIP1L MT1H AMPD1 PLVAP PILRA ITGAL PTPRS CSF2RB TMEM163 ST3GAL1 ISL2 ICAM1 HRH4 APOL4 TBPL2 ANK3 PDCD1LG2 NTRK2 ADGRG4 RAB31 IL21R FOSB GLYATL1 EGFLAM STAT4 TMEM45A OSMR PRSS33 SALL1 IGLL1 NRIP3 EMILIN1 ARRDC5 PLA2G12B CCR10 PDCD1 CYRIA SFMBT2 GLCCI1 KCNJ10 ADGRG2 ORM1 ROBO1 ISX SLC8A1 CHRNA7 OLFM2 LRRC25 ESR2 UGT2A3 MMP12 EFCAB5 SNX32 ICAM5 ALOX5 HHIPL1 MAGEL2 ALDH1L2 CD55 DUSP4 SNAI2 CALHM6 ANKRD53 DCSTAMP RASGRF1 NRP2 SLC6A6 RAB41 TMED6 FABP1 KRT12 PCK1 UGT1A4 LYPD1 TCN1 NDP SH2D3C HEG1 VWF PROK2 CYSLTR2 FOXI2 SLC45A2 PDZK1 TNF CXCL2 SCIN CD84 PTGS2 TRPM6 CXCR1 LCP2 AQP9 IL4I1 IGSF9 LILRB2 ZNF385C CRTAM LILRA1 PRAC1 CDH6 GAL3ST1 MRC1 KCND3 CD86 EPHX4 SLC10A5 CLEC4A RASSF5 LY6E IL6 CAPN6 PLCD1 SCNN1B SPHK1 TAT ANGPTL4 CPA3 GPR176 TREM1 FGF4 ARHGAP28 APOL3 LAMP3 APOC1 ENPP2 ALDH1A2 SVEP1 COL11A1 CA1 MX2 CERCAM BMP6 OSCAR HRK ZG16 FPR1 FRMD1 ELOVL5 DLEU7 ITGAM ATP6V1C2 EMID1 CD83 SACK1A VSIG1 NID1 CLDN8 FDCSP JAKMIP1 KCNA3 GPR85 CLDN14 SNCAIP MMP25 AICDA METTL27 UGT1A5 TIMP1 IL10RA EFEMP1 SPON2 DRAM1 SHC4 SLC25A34 TRPS1 F2RL2 ADAM19 CD19 CBR3 C1QB ADAMTS18 ERFE ANXA10 KCNJ5 VASN FHL3 EDN2 SLC16A6 S1PR1 MEIS3 DACT2 HCAR2 APOH LCN15 PTCRA PCDH18 HAPLN1 CXCL10 CREB3L3 HAVCR2 AARD PLPP7 CPZ FOXS1 ESM1 CAPN13 IRF4 LRRC31 DPEP2 CHRNA1 EVI2A IL5RA CCDC102B IL17REL RIMS4 TMEM158 KCNS1 CXCL1 NTNG2 NHERF4 RGS16 SLC17A4 NRG1 MYO1F CRYBA2 FEZ1 COL5A3 PF4V1 GJD3 CLDN18 FAM184B TNFSF8 GJB6 CLDN1 OTC ENTPD5 PITX2 SELENBP1 PNLIPRP1 APOBEC3H WARS1 TNFRSF18 VIPR1 CEMIP PTGIR GP1BA LAMP5 HOXB13 TEX14 ADGRE3 CSF2 TRPC6 FPR3 KIFC3 RFTN1 CTSV ARHGAP30 ANGPT2 UGT1A7 CCDC69 IL12RB2 CCL8 INSC G0S2 ESR1 C1R LAPTM5 FGR CDH3 SNAI1 STRIP2 LILRA2 WDFY4 RTP5 ABCG4 MIXL1 GLT1D1 TMEM108 ARID5A LOXL1 IGSF5 ABCA6 VTCN1 GLDC DAZL NT5DC4 RASGRP1 DTX1 CXCL8 CD40 CLECL1 VSTM2A WIPF1 SLC6A20 LRFN2 BHLHA15 SHISAL2A VIT NFATC1 P2RX2 HOXC4 EVX1 MFGE8 INHBB LY6D RASSF2 CD274 STEAP1B IFITM2 INPP5J PGF MUC16 RAMP3 C3 ANGPTL6 HLA-DQA1 PCDH12 EVI2B NXPE4 CCL13 IL24 FADS2 SIGLEC8 C2CD4B MOGAT2 FGD5 MZB1 VRTN COL4A4 PROC TMEM156 HCAR3 TFEC TNFSF14 PLAU THBD CYP3A4 FOXP3 FOS LAG3 TGM2 ABTB3 PIK3CG TCL1A SAMSN1 NPHS1 SH2B2 SORCS2 C19orf38 C11orf96 SIRPG CHSY3 SHOX TLR10 CD93 ANGPTL2 IL19 GUCA2B SH2D1A TACSTD2 NETO1 SH2D2A NOS2 CLEC4E CLDN16 SELL SSUH2 LSAMP FPR2 CSGALNACT1 CD300C CCDC3 EVA1A GPR3 VWA5B1 CLC PLIN1 CD180 MEDAG VCAM1 GAL ZNF469 CP GZMA MGP PRAM1 FOLH1 SELPLG IL1R1 DRC11 CDH15 CCL4L2 APOBEC3A ATP8B2 IL17A CNGB1 TGFB2 SPOCD1 CRLF2 HSD3B2 IKBIP UGT1A9 IL1B PRRX2 COL2A1 SAA4 CFAP54 SOX18 SLC11A1 CHI3L1 IGSF1 COL5A1 FYB1 FFAR2 AQP5 KRT6B RGS19 PPARGC1A LAIR2 DUOXA1 TSPO2 NELL1 AQP8 CAMK1G TNFRSF17 NLRP7 CD48 PLA2G7 PPP2R2C NPPC CXCR6 GUCA2A SLC17A8 BFSP2 TFAP2C RGS4 ACOD1 CDK14 NWD2 CREB5 CHN1 OLIG1 TXNDC5 LYPD5 OSM HSD11B1 SLC26A2 LCN2 FNDC4 EXPH5 GJA4 ADAMTSL1 WNT5A CCR6 FCRL1 GPR65 SIRPB2 RAB34 SLC1A7 FLI1 DMBT1 ACER2 MUCL1 TNFRSF13C TMEM233 SPARC CCN4 HSPB3 CD1E MCTP1 VNN1 RGS18 BEND4 ERICH5 OLFM4 TRIM40 MPO PCOLCE IKZF1 NLRC4 GREB1 GLIPR1 AGAP2 PRF1 HRH2 IL13RA2 CCL14 KNDC1 CCL25 CCL3L3 DEPDC7 ADAM8 PDE6A CWH43 PRKG2 CXCL3 CST7 PPBP KRT17 TMEM26 FETUB MMP8 IGSF6 IL27 FAM151A CD3D MS4A1 EGR3 GPR132 FCAMR GPR141 GPR37L1 PAMR1 KCNJ8 SLC13A5 CR1 NOVA2 CELF5 SLAMF8 APOL1 TIGIT DEFB4B FOLR1 MMP13 PXDNL CCL2 SYTL2 MYO1G FADS6 NOS3 S1PR4 CIMAP1B EBF1 CCL4 ADAMTS9 CLEC17A DIO3 SAMD11 SLC35G2 TIPE2 KLHL6 SLC15A3 SEMA6B EPHX2 ARHGDIB FMO1 SOX5 COL6A2 BTNL8 GPR20 SLFN11 ZDHHC11B STC1 REP15 CCDC183 HAS1 SLC47A2 SLC7A10 CLDN10 SIGLEC14 CSF3R ACKR3 BANK1 HLA-DQA2 AHNAK2 SLC6A1 C1S TNIP3 GBP5 TNN CD248 PAX6 SLC39A2 CCR3 LIPC LAMC3 ENTPD1 GCSAM CLU SLAMF1 GPSM3 TM4SF19 UGT1A1 BASP1 C2 ADAMTS12 ZDHHC19 FMO5 FAM163B P2RY10 TPBGL TMEM178B PDPN GYPE LILRB1 SULT1C2 KLK4 HTRA3 CYP2C8 HSD3B1 MYBPC1 SPRR1B BEST1 SERPINA4 C1orf167 TMEM121B CD300LF DNAJB7 FAM3B PDGFRB GBP4 CYP2B6 HP SBSN HS3ST2 CYGB TENM4 CFAP251 MB EVA1B KRT16 CXCL17 F2R BLK MMP1 KIAA1755 STRA6 CALN1 XCR1 KLK10 ADGRG3 IL16 COL4A1 RBP5 BCAT1 HPX MMP3 F2RL3 STC2 BDNF STAP1 RUNX3 SLA IRAK3 GUCY1B1 PNOC COL24A1 ZNF804A DHRS11 MS4A10 FRMPD1 TSPAN11 STEAP4 MT1M RNF183 HES5 HTR3A RHOU CYP27C1 EPHB1 CD80 IL22 C2CD4A RASGRP4 SIX1 FABP6 TTR KCNAB2 AJAP1 ALPI TXLNB CYTH4 ITGB2 CNR2 SLC1A2 CYP24A1 DPEP3 DHRS7C HCK PCBP3 ADAM28 SLC51A GIMAP4 MFAP2 FGFR3 COXFA4L2 FOLR3 LILRB3 LOX TRIB2 FCRLA ZBTB7C DERL3 NYAP2 OLFML2B DCLK3 EBI3 CD226 CD79A TUBAL3 SCGB2A1 CSTA FCRL4 S100A3 FRAS1 PNMA6A ADGRL4 SLC4A4 NRG2 CHI3L2 KCNC1 IL12RB1 SNAI3 NR4A3 MSX1 ATP1A4 IL18RAP COL15A1 EGR2 RGCC ADGRE1 LRFN5 CD70 SULT1A1 IL7R ECRG4 TLR6 CXCR2 S1PR5 GRIN3A NFE2 ANO7 PLA2G3 TBX10 GCGR RIMKLA KCNG1 BHLHE22 TPSAB1 ITGAX PAX5 POU2AF1 COL18A1 ASGR2 TM4SF5 STAB2 NAALADL1 SCARA3 CLEC2B REG1A SERPINB5 PDE4B SFRP2 FAM47E ATP12A KLHL14 CADM1 UGT1A10 ABCB1 UGT2B10 EGFL6 HEPHL1 C3AR1 CA7 NEB CMTM2 CD79B NNMT KCNK13 PTAFR SLC4A9 HEPACAM2 CA2 UTS2R PLEKHO1 P2RY4 GPRC5D FCRLB CDH22 RHEX TSPAN10 SLC6A7 PHLPP2 RGL4 SLC30A10 HEY2 TAGAP CD38 SERPINA9 KIF26B OCA2 TRPV4 DKK1 CDH16 RIPOR2 KIRREL2 ANKFN1 CILP2 BEST4 CALHM5 NOL4 GSC CASQ1 PDZK1IP1 S1PR3 FCGR3A SIGLEC15 P2RY12 PTGFR ARHGAP36 C5AR2 MXRA8 FCGR2A PTHLH LHFPL6 LHX2 FNDC1 TMTC1 ACOXL KLHDC7B ELOVL3 MMP10 ITGA5 SGK2 LBP ABCD2 IGLL5 TUBB3 COL23A1 AGT SLC6A19 AFF2 DOCK2 CLDN2 B4GALNT1 MOBP PLPPR4 ALDOB TNFRSF4 CCDC175 CFH CCL11 PIK3R5 MMP19 GJA1 GLYATL3 SNX22 MYBPH HLX SUCNR1 GUCY1A1 ANKRD33B HAVCR1 PSMA8 IKZF3 NR2E3 LPL GLDN FCER2 C4A NCKAP1L MOV10L1 SPOCK2 KRT7 CCL3 IL10 LYL1 AEBP1 CD52 MNDA VSTM1 PDLIM4 FGF10 VNN2 ANXA1 HTR3C SLC3A1 MAK KMO LGI1 XPNPEP2 GLRA2 PSAT1 CHP2 S100A12 SGSM1 NPY1R PCDH17 FST KLK1 RXFP4 LDLRAD2 C4B IL20 ASIC2 FSIP1 GTSF1 LRRC55 SLC16A9 SHISA2 WNK4 CYBB HS3ST3B1 CTHRC1 ITPKA COL4A2 CSMD2 PRDM8 MME IFI44L CXCL9 CCL7 FAM163A HLA-DRB5 LGI2 KCNQ3 CALB1 TREML4 CR2 ARHGAP23 UBE2L6 RARB KRT5 C16orf54 PI3 LRRN2 NKX6-3 FOXQ1 CD4 HAMP PLCL1 CNGA1 PRAG1 POMC PADI1 CCL22 BATF PRRX1 FAM162B CYP2D6 NRAP IGFBP7 CNKSR2 CD69 DCC ALPK2 ATP13A4 TGFB1 CHRDL2 LTBP2 CCR2 GAS1 CSF1R PLEKHO2 MED12L ST6GAL2 PI15 ADAMTS4 ARHGAP9 ABCG2 EXOC3L2 PGLYRP2 WNT16 CXCL11 CCR1 TYMP TNFRSF6B SEC14L5 FGF7 DTHD1 SOCS3 REG1B PM20D1 GABBR2 MROH7 PTP4A3 OTOP2 TM6SF2 CYP4F2 MYBPC2 WNT2 TNFAIP2 SLC39A5 DNAJC5B CIITA TREML2 ADRA1B SAMHD1 SP140 G6PC1 ADA NCOA7 EMX1 PTPRC CTSK ACAP1 PXDN SLC5A11 DEFB1 TLR8 LGALS12 SLC7A5 LAMA1 TLR1 CXCL13 PFKFB3 DYRK3 BTN1A1 SPATC1 PHLDA1 FGB EDNRA ERVFRD-1 PIP DOK3 GATA1 ULBP2 RGS1 GPR84 CFAP65 PGLYRP1 CLCA1 KCNG2 FGD2 SGIP1 S100A8 TRIM55 FCN1 APBB1IP CHST3 CD3G JCHAIN TRPV2 CCR7 NOD2 CDH5 FAM216B CAVIN3 CFAP161 BATF3 COL6A3 CCL19 LST1 HS3ST6 CXCL5 RBP2 CNTFR IHH ALOX15 CYP2S1 CELA3B GCKR ZBTB32 GNA15 IL2RA LRRC8C TMEM132A SPAG4 FKBP11 HTR2A PRAP1 NAMPT CD177 PRR15 SFTA2 FUT7 PPP1R16B HTRA4 ELFN1 NKX3-1 LTB SLC2A6 LCNL1 ADGRG5 IL17C CCR5 BTK MS4A3 SOWAHA ICOS IL33R CD300A GPR25 LDHD SLC13A2 FKBP10 CPXM1 LHX4 ART3 ALPL MYBPC3 TIFA CCR8 IFNG APOBEC3G LILRA5 BCL6 SEMA7A LILRA6 PARP15 STAR STARD8 MAB21L4 TFPI2 TMEM119 RHOQ PALM2AKAP2 SNX20 CD28 MOXD1 TNFRSF8 GREM2 MXRA5 NFAM1 PSCA RETN PKDCC KLK3 S1PR2 TNNC2 IL13 TMEM72 SLC2A3 FIBIN LAMA2 GPR18 TUBB6 FCGR2B RGS7BP FSTL1 EAF2 ADGRA2 APOC2 OGN NKG7 SERTM2 DUOX1 CDHR1 PGLYRP3 RETNLB LY96 CCL18 KRT72 SLC60A1 PIGZ GJA5 TTC24 FMO3 IDO2 KLK7 SRPX2 CYTIP SYDE1 CLEC7A COL26A1 ADAM12 SLAMF7 EPGN ROBO4 DNAH5 ACSL4 SLFN5 DOC2B CRTAC1 SLC6A4 RIPOR3 RAB39B COL1A1 CHST4 GAPT NCR3 ECM2 FSCN1 BTLA DNAH8 KLB GPR19 GPR171 NRROS ADCYAP1 WNT7A HECW2 CHAD CLMB CSF2RA SPRR3 TMEM204 KDR KCNK12 CXCR4 STK32B ADRA2C CD300E ICAM4 ASPG KLHL5 HEPACAM ARHGAP25 IFITM1 PCDHAC1 SERPINB9 GSTA1 LAX1 THEMIS DSG3 IGLON5 FAP NMUR2 TKTL1 SCIMP SERPINF1 ENTPD8 CNTD1 RASGRP2 UGT3A2 REN NOTUM CEBPE SLC38A4 COL6A5 PLEKHN1 VCAN MLC1 COL3A1 ITPRID1 FAM167B CLEC5A FCER1G GLIS1 C5AR1 IFIT3 CKB TNFRSF13B LIN7A ADORA1 SPI1 CIBAR2 FAT2 GNLY RBM20 TMEM236 KCNE5 AMPH KRTAP13-2 BMP3 ADAMTS1 SNPH PF4 LDLRAD3 NCF2 LBH TNFRSF10C SLC44A5 CETP SMOX C11orf21 LSP1 RAC2 DUOX2 ADAMTS2 FJX1 MUC5AC OLR1 VSIG2 ARHGAP15 NRIP2 IL37 LEF1 SPRR2A TIFAB CHST8 SPN CLEC12A FGF2 SIGLEC7 CEACAM4 HK3 CFP ENG CHIT1 ADGRF1 SLC9B2 GIMAP5 KIRREL1 LTA ACKR4 PLAAT5 COL4A3 FZD10 KCNH4 PTPN7 CLCNKB MDFI TNFSF13B RASSF8 NIBAN1 SULF1 RAPGEFL1 NXF3 ODAPH HAPLN3 USP2 C4BPA SLC9A2 PAPLN FAM237B LRRC4 ODAM CARD14 CD1B HS3ST3A1 LAYN SLC1A3 EPOP MEP1B HGF GALNT14 BACH2 CHL1 SELE CLCN2 EMP3 RGS13 SELP NCF1 OAS2 C6 KNG1 CD207 INSL4 LILRB4 KCNE4 IL26 SASH3 NOTCH3 FAM78A CHST15 NLRP3 HLA-DQB1 CLEC1A ROS1 SLC13A1 UBD DOK5 TMEM150C SLC26A9 APOE TRPC4 C17orf113 LOXHD1 LCP1 SYNDIG1 ROPN1L SIGLEC12 RUFY4 MPEG1 SERPINB4 ITGA4 STOM JAK3 GJC1 IL11 NGFR SAA1 TMIGD1 NR2F1 ZBP1 BCL2A1 ACP5 MEFV USH1G ACAN LTF MMP28 C14orf180 TAFA1 RAB39A MEOX1 DKK3 CTSG SIX4 DIO2 SIRPB1 CD27 SPP1 GYPC KCNJ15 FOSL1 FCN3 ABCC9 CMKLR1 NLRP12 IL1A CARMIL2 WAS COX4I2 HLA-DQB2 LIPN CASS4 KLF2 ADAMTS3 SRGN CROCC2 MYO3B ALOX15B LYPD8 IGFBP5 TAFA5 GBP1 FCAR NPTX2 COL8A1 MT1F DOK2 ZBED2 LGR6 PGLYRP4 PRG4 GPR4 IL34 SNX10 DYSF ANXA6 RASGRP3 GPNMB TNC FXYD3 TICAM2 PLEKHG2 EHD3 CHST5 P2RY8 GPR37 CDKN2B MAP4K1 FASLG HDC VPREB3 PRR16 STAC INSL3 ADA2 SSTR3 MYO1H ISLR LRRC32 GGT5 KYNU NLRP14 DSE TASL RASL10B SOCS1 MAS1 MEI1 P2RY6 SLC47A1 HTR1B PTGDS RNF152 CCDC184 RBMS1 SERPING1 NLRP4 TM4SF18 WFIKKN1 SPMIP6 CMA1 TRHDE KEL FBLN5 PPY CCN1 KCNN3 DNAAF1 CXCL6 PLA2G2D FMNL1 FMN2 PADI4 CAPN9 SLC24A4 CCDC88A OTOP3 OPRD1 NXPE3 DAO NAIP WNT10A COL5A2 LOXL2 POPDC1 SULT1A2 AIFM3 LUM SEMA5B PHACTR1 KLK15 CHST2 KRT23 CEACAM21 HCLS1 TMEM215 COL1A2 COLEC10 THY1 LY9 PECAM1 IL22RA2 RGS5 TDRD9 MAOA ZFP92 CAPN14 FFAR3 TSHR PADI2
Column: Table2.xlsx-Supplementary_Table1_Longitudin-Unnamed_0; Table2.xlsx-Supplementary_Table1_Longitudin-Unnamed_0

Paper: PMC13294476
